Paper: PMC11736439
Source: Rummagene, which extracts columns of genes from supplementary tables. Genes are given as human symbols even where the study used another organism, and not in the table's order.

Column: gkae1298_supplemental_file.pdf-1-SPP1
Genes (37): ACP5, ANKH, BGLAP, BGN, CCN2, CHAD, CKB, CLEC11A, COL13A1, COL1A1, COL1A2, COL5A1, CPE, CST3, CTSK, CXCL12, DMP1, FAT1, FN1, IBSP, IGFBP4, INSC, ITGB3, JCHAIN, KLK4, LRP4, MEPE, MMP13, MMP9, PTH1R, RUFY4, SATB2, SERPINF1, SLC9B2, SPARC, TNC, VDR

Column: gkae1298_supplemental_file.pdf-2-DPT
Genes (43): ADIRF, AKAP6, ATP6V1B2, BAMBI, BMP3, C1QTNF1, CADM1, CD74, DAPK2, ENPP1, ERRFI1, FABP4, FAM20C, FGFR1, GNG4, IFITM5, ITM2C, JDP2, MYO10, MYO1B, MZB1, NCAM1, OMD, PCOLCE, PIM2, PLIN1, PTPRD, PTPRS, PTPRZ1, RNASE1, SEMA7A, SERPINE2, SFRP4, SGMS2, SP7, TCIRG1, TP53I11, TPM1, TRIM17, TXNDC5, TXNIP, VCAN, XBP1

Column: gkae1298_supplemental_file.pdf-3-PHOSPHO1
Genes (41): AK5, ANO5, BMP8A, CCDC194, CCDC50, CDC42EP3, CERCAM, CSPG4, CXCR4, DPYSL3, EXT1, F13A1, FGFR2, FHOD3, G0S2, GAS6, GXYLT2, IGFBP7, ITGA10, LPL, LRRC15, MGP, MRC2, PCDH7, PECAM1, PFN2, PHETA1, PHEX, PLIN4, PLTP, PNPLA2, PTP4A3, SLC29A1, SMAD3, SMPD3, SOST, SPECC1, STEAP3, STRIP2, TIMP2, UNC5B

Column: gkae1298_supplemental_file.pdf-4-MMP2
Genes (43): ACSL1, ADIPOQ, ANTXR2, APMAP, B2M, BMP8B, BTG2, C1QA, CDC42EP5, CFD, COL16A1, COL5A2, CREB3L1, FBXW7, FGFR3, FSTL1, FZD4, FZD8, GPSM1, H1-10, IRF8, ITGBL1, LIFR, MEGF10, MYO1D, POU2AF1, RCN3, RGS10, RGS3, RUNX2, SAT1, SLC37A2, SLIT2, SRPX, ST6GAL1, STAB1, SULF2, SYNE2, TENT5A, TM4SF19, TMEM119, VIT, WIF1

Column: gkae1298_supplemental_file.pdf-5-ISG20
Genes (42): ADARB1, ANPEP, ARHGAP45, CDH2, COL12A1, COL6A3, CTSB, FCRL5, FKBP10, FXYD1, GLI3, H1-3, HERPUD1, HP, IGSF3, ITGA11, JUN, LIPE, LMO7, LUM, MARCKS, MMP16, MXRA8, MYH10, MYO6, NBL1, NDRG4, NFATC1, NLRC5, PDK1, PLEKHA5, PRSS35, PRXL2A, RAMP1, RHBDL2, SIGLEC15, STOM, TBX2, TENT5C, THY1, TSC22D3, ZC3H12C

Column: gkae1298_supplemental_file.pdf-6-CHRDL1
Genes (43): ACKR1, AFDN, ANK3, APOE, C1orf198, CALCRL, CAV1, CD38, COL24A1, COL27A1, COL3A1, CSF2RA, CYTIP, DUSP1, FBLN5, FCGRT, FNBP1, FTL, GALNT3, GJA1, IL4R, IRF3, LGI4, MAMDC2, MAP1B, MRC1, MYO1E, OSTM1, PDGFD, POLR1E, PTGIS, SERPINH1, SLC3A2, SLC7A6, SPATS2, TBC1D10C, TCEA3, THBS2, TMT1A, TXNDC15, UBC, ZFP36L1, ZNF704

Column: gkae1298_supplemental_file.pdf-7-TFPI
Genes (43): ACTN2, ADAM28, ADAMTSL1, ASPN, ATP6V1H, BMP4, BTG1, C1R, CD276, CLMP, COL18A1, COL22A1, CRABP2, DDX6, DERL3, DKK1, EGFL7, ERI3, ETS2, FBXO32, GSN, IRF4, KLF2, LRRC1, MAF, MAPKAPK2, MLXIPL, PCED1A, PIK3C2B, PODN, PROSER2, RANBP3L, RASD1, SAMD11, SHANK3, SLC19A3, SOD2, STK4, SYT12, TAGLN, TGFBR2, VWF, ZBTB20

Column: gkae1298_supplemental_file.pdf-8-NRP2
Genes (41): ADAMTS10, ARVCF, ASXL1, BOC, C1QC, CA2, CD37, CORO1A, CPEB4, CSRP1, DCAF8, DRC4, EPAS1, FIBIN, FLNB, GLCCI1, GRN, GUK1, IRX5, MTSS2, NIBAN3, NNMT, PAG1, PDZD2, PIM3, PLAAT4, PLIN3, PLPP3, RARRES1, SDC4, SEC11C, SEL1L3, SH3PXD2B, SIDT2, STEAP4, TAF8, TBXA2R, TDRD3, TMEM94, TPD52, TSPAN11

Column: gkae1298_supplemental_file.pdf-9-DGKA
Genes (42): ARHGAP4, ARL4C, ATP2A3, C7, CD9, CRISPLD2, CXCL14, CYB5R3, DROSHA, DYNC2H1, EML4, FBN1, GCHFR, GSDMD, HAS2, IL18BP, LCP2, LOXL4, LRRFIP2, LY9, MMD, MS4A7, MT-ND4L, MYO1G, P4HA2, PKN1, PTPRB, RALGAPA2, RCOR2, RRP12, RTF1, S1PR3, SLC66A2, SMOX, SPON1, SPOP, STAT3, TMEM64, TRABD, TRAPPC13, WWC1, ZFP36

Column: gkae1298_supplemental_file.pdf-10-MSR1
Genes (42): ACTA2, AEBP1, AQP7, ARHGEF1, CCL18, CD24, CIMAP1B, COL14A1, COL4A2, CTSS, DDX39A, DEF6, DLX3, EFEMP1, EGR1, EZR, F11R, FGF7, GALNT15, GPD1, GPNMB, GSKIP, HIPK3, HOMER2, INTU, ITM2A, KXD1, LIMCH1, MAN1C1, MS4A4A, MYL9, PYHIN1, RAB10, RXRA, S100A13, SEMA5A, SHISA5, SNX7, SORBS3, SPAG4, TNS1, WDR62

Column: gkae1298_supplemental_file.pdf-11-FZD5
Genes (41): AHR, AMOTL2, C1RL, CCL14, CDKN1C, CENATAC, CHST3, COPZ2, CREBBP, ECE1, FBXO7, GFOD1, H1-4, HCLS1, HSPA13, IL32, KLHL9, LEPR, LSP1, MMP14, MRTFB, NFIC, NPDC1, PLEKHG5, RASGRP2, RGS1, SCAMP5, SEPTIN5, SLC44A5, TLCD3A, TLL1, TMEM134, TP53INP1, TRA2A, UBE2J1, UCP2, UGCG, USP48, WDR72, WFDC1, ZMPSTE24

Column: gkae1298_supplemental_file.pdf-12-SRGN
Genes (43): A4GALT, ABCG1, ACOT9, ARAP2, ARL5A, ARL6IP4, BMP2, CELF2, CGREF1, CLPTM1L, CYBA, DAB2, EEFSEC, FOXP2, GGA3, HS6ST1, ITGA6, LAX1, LYN, MCL1, MEF2A, MT-ND4, MTDH, NDNF, NHSL1, NRP1, OAZ2, OTUD7B, PLAU, POLE4, PPP2R1B, PTPN12, PTPN3, RAPH1, RHOU, SCARA3, SH3RF3, SMYD2, SNED1, SPHK1, TNFRSF1B, TRABD2A, UACA

Column: gkae1298_supplemental_file.pdf-13-MICAL3
Genes (43): ABCC1, ABTB3, AKAP17A, AP3D1, ARIH1, BAZ2B, BCL7B, BLMH, CD209, CD68, CIITA, CLEC10A, DDX24, DNAJC7, EIF4A2, ELAC1, ELP4, GPSM3, GSE1, HSH2D, IL3RA, KAT6A, KCNIP2, KLRK1, MCPH1, ME3, MED4, MMRN2, NCBP2, NFIB, NRDC, NXF1, SCARA5, SLC1A3, SP100, SS18, SSR4, TBC1D9B, TMEM176A, TRAFD1, TRIB1, TRIM14, USF1

Column: gkae1298_supplemental_file.pdf-14-RNF44
Genes (43): ACAP1, ALG5, ARPIN, BLNK, CASP10, CAV2, CD79A, COL4A1, CTSC, CUL3, DOCK2, ENC1, FMOD, GNL2, GPALPP1, GPAM, GPR153, GTF2H4, GZMB, INTS6L, IRF7, JAK3, KLHL6, LBP, LSM10, LYPLAL1, MMUT, MT1E, MYH9, PAXX, PJA2, PKD2, RAB7A, RSRP1, SERPINE1, SLC9A9, SRPRA, SYTL1, TMC8, TMEM175, TNFRSF17, VAV1, ZMYM4

Column: gkae1298_supplemental_file.pdf-15-SLC10A3
Genes (43): ADRB2, ANGPTL2, ATM, C5orf24, CEP128, CEP295, COPS7A, CTNNB1, DPP4, ERN1, ETV3, FLT1, GAK, GPRC5C, H3-3B, HEXA, HM13, IKZF1, ITGB2, ITGB4, LIMS2, MAPK11, MET, MITF, NKD2, OXR1, PDK4, PDLIM4, POLR3E, R3HCC1, SIGLEC1, SLC35E3, SLC7A5, SOX18, SPIRE1, STAT6, STX16, TBC1D14, THADA, TMEM144, TNFAIP3, TRO, TRPC4AP

Column: gkae1298_supplemental_file.pdf-16-INAFM1
Genes (43): ABCD2, AIMP1, ARFGEF1, ARHGAP23, ARID5B, AUTS2, BICRA, BRD2, CAVIN2, CHMP3, CTDP1, CTNNBIP1, DDT, DSTN, EHD2, ENPP2, EOGT, GBP1, GMEB1, GNG7, GPIHBP1, HYOU1, ISOC1, LAP3, MAOB, MTM1, NFAT5, NLRP1, PCED1B, PDGFRB, PPFIBP1, PRRC2C, PTPN4, RNF217, SH2D3C, TAF7, TM4SF1, TMEM263, TNIK, WDFY2, XPR1, YTHDC2, ZNF219

Column: gkae1298_supplemental_file.pdf-17-KIAA1217
Genes (43): ADD3, ARMCX1, BRD3, C1orf115, CAT, CD36, CFLAR, CNDP2, COL11A2, CPM, DYNLL2, EID2B, ELOVL5, FBXO33, GSTK1, HEBP2, HYKK, ID1, ITPK1, KSR1, LAMB1, LDB2, MAPK12, MLH1, MORN4, NRF1, OTULIN, PARVG, PLEK, PPP1R10, PRKG1, PRSS23, RAMP3, RBM33, RORA, SLC36A2, SPCS3, SPRY1, TAP1, TTYH3, VAMP1, ZFHX4, ZNF248

Column: gkae1298_supplemental_file.pdf-18-FDFT1
Genes (43): ADGRD1, ADGRL2, ALDH2, BRI3, CCN5, CCND1, CLSTN1, CYP26B1, DDX42, DERL1, EDNRA, ERICH1, FES, FST, GOT2, HDAC4, HOXC8, ITFG2, JAM3, KDM3B, LHX6, MACROH2A2, MOB3C, MYO15B, NLN, PCMTD1, PPIH, RMND5B, SHOX2, SLC25A4, SLC2A4RG, SLC6A8, SMAP2, SNX29, SRP9, STXBP5, TLR7, TMC6, TRIM24, TRMT1, ZAP70, ZNF462, ZNHIT6

Column: gkae1298_supplemental_file.pdf-19-NSUN4
Genes (43): ADGRL4, CASP3, CCDC102B, CDH11, CHST11, CREB3L2, CSTB, CTSW, CYTH1, EPB41L2, FIP1L1, FOXO3, FYN, GNS, H2BC21, HYAL2, IFI27, ITGA4, ITGAV, KDM4B, KLF6, LRIG1, MAP3K11, MCF2L, MDK, NCOA3, NOTCH1, OSMR, P4HA1, PLEKHO2, PREB, RBP4, RNF146, RNF185, SEPTIN4, SFMBT2, SIRPB2, SLC25A29, SNCG, TBC1D15, TCF4, USP15, VSIR

Column: gkae1298_supplemental_file.pdf-20-FLNA
Genes (42): ABCC9, ACACB, ATP6AP2, BMP1, BUB3, C1orf52, CD163, COG4, CPXM1, EAF2, FBXO38, FEZ2, FNDC3B, GM2A, GMFG, GPC1, GPX3, IKZF3, KRIT1, LRRK1, MAFB, MCTP1, MCTP2, NDRG3, NEIL1, PARVB, PHPT1, PITPNC1, PLD4, PRKAR1A, PRKAR2B, SIGIRR, SIPA1, SLA, SLC41A2, SMPD4, SYNGR2, TIAM1, ULK4, VPS8, WWC2, ZBTB7A

Column: gkae1298_supplemental_file.pdf-21-TOP1
Genes (43): AGPAT2, ARCN1, ARHGEF15, C6orf89, CARD11, CORO7, FBXO11, GABRE, GEM, GLA, GPRC5B, GPX8, HMCES, HMG20A, IDH3G, IGFBP2, INTS3, LILRB5, LRCH4, MAN1A1, MAPK1IP1L, MCCC1, MPEG1, MRS2, NF2, NPL, OAZ1, OLFM1, PIK3CD, PLCE1, RAD54L2, RELB, SAP25, SERGEF, SF3A2, SPTLC2, TARBP2, TBKBP1, TNFSF10, UPP1, USP31, VCAM1, ZNF215

Column: gkae1298_supplemental_file.pdf-22-EMCN
Genes (42): ADAM15, ARHGDIB, BCL2L11, CD109, CD93, CLDN15, CMSS1, COLEC12, CPSF1, DCTN2, DVL1, FAM3C, FCHSD2, GBP5, ICAM1, IGF1R, IKBKB, IQCB1, KANK3, KDM3A, LDHB, LY86, MLLT6, NAMPT, OBSCN, PLSCR4, PNN, PTGDS, PTGER4, RSPH3, SFRP1, SLC38A1, SUPT7L, TACC1, THBD, TMEM176B, TNFRSF19, TSPAN13, VILL, VIM, ZDHHC16, ZNF518A

Column: gkae1298_supplemental_file.pdf-23-TYMP
Genes (42): ABHD2, AQP1, BIN1, CALCOCO1, CD320, CDC42SE2, DDIT4, DENND2C, DNAJA2, DUSP22, EIF5B, FNDC1, FTSJ3, FYB1, GPAA1, ID3, KDM7A, LAMB2, MAEA, MIS18BP1, NAP1L4, NOL12, PCNX3, PEG10, PIGS, POP5, POU2F2, PPP1R21, RAB27A, RALGPS2, RHPN1, SERPINB1, SNX18, SRGAP1, SULT1B1, TAOK2, TATDN2, THRAP3, TP53BP2, TRPM2, TTC28, ZNF33A

Column: gkae1298_supplemental_file.pdf-24-MAN2B1
Genes (43): BEX3, CALD1, CASD1, CBL, CEP350, DGAT2, DNM2, EPB41L1, FAM13A, GPR108, HNRNPUL1, HOXD4, IGFLR1, KDM4A, LENG8, MINDY2, MT-ND5, NKG7, NUP210, P3H1, PID1, PIK3IP1, POLR2A, REEP4, RIPOR2, RNF130, SCD, SERP1, SIX2, SLC25A46, SLC39A14, SORBS1, SPRYD3, STON2, STX17, TANGO2, TAPBP, TNXB, TOM1, TWIST1, UBR3, VPS37B, ZKSCAN8

Column: gkae1298_supplemental_file.pdf-25-EEF1AKNMT
Genes (43): ACVRL1, ADAMTS17, AOC3, ARL8A, ATP6V0A1, BORCS8, CCNL2, CDC25B, CDK18, COL5A3, CSRNP2, DHX15, EPC2, FRA10AC1, GGT5, GPX4, IGF1, KAZALD1, KMT2C, LIMA1, LPGAT1, MAP4, MIA3, MPHOSPH8, OSCAR, PHF21A, PHLDB1, S100A4, SELENOS, SEPTIN9, SH3TC1, SLC38A10, SLC40A1, SLC7A8, SYNE1, TBCB, TMED4, TMSB10, TRPS1, TXNL4A, UBE2H, ZFAND3, ZFP91

Column: gkae1298_supplemental_file.pdf-27-ACAP2
Genes (43): ATXN7L3B, B3GAT3, BCAM, BCL2L1, CASP8, CD96, CDO1, DEPP1, DGCR2, EIF4EBP2, ENAH, FGD3, IBTK, IER2, IGFBP5, INPP5D, JTB, KIF26B, LTBP3, MAP4K1, MBD4, NABP1, NDUFC1, NDUFS5, PDIA6, PPP1R18, PSPC1, REXO2, RO60, RPP21, SDHA, SH3BGRL3, SHMT1, SLC12A9, SOCS1, TAGLN2, TF, TMEM106B, TMEM268, TNRC18, TSPAN3, UST, WWOX

Column: gkae1298_supplemental_file.pdf-29-TMEM120B
Genes (43): CACNA1C, CCNL1, CHMP4C, CRY2, DDX60L, EIF2D, ENTPD7, EPHA2, EYA1, EYA2, FAM43A, FBLN1, FYTTD1, GRIPAP1, IL2RB, INHBA, MGAT1, MGME1, MME, OGT, PCM1, PRKAR1B, PTPN6, PYGL, RAB8A, RBM25, SEMA4D, SERINC5, SHE, SLAMF8, SPATA18, SSBP3, SULF1, TCF25, TEPSIN, TMEM267, TMSB4X, TNFAIP6, TRIM25, TXNDC17, WAS, WSB1, XRN1

Column: gkae1298_supplemental_file.pdf-30-ZMYND8
Genes (43): ABHD5, ADIPOR1, AIP, AKT2, ARID1B, ARL10, ARPC1B, ATOX1, ATP2B4, BASP1, BID, C5AR2, CCND2, CD2, CIDEC, CRYAB, CTSH, DAP3, DNMT3A, ELMO2, ERO1B, EVI5L, EVL, FERMT2, HDAC7, KCTD15, KIAA0586, LONP1, MOCS1, MS4A6A, NTRK2, NUP88, OTUD5, RC3H2, RDH5, RER1, STAT1, STAT4, UGGT1, VPS53, ZC3H12A, ZNF282, ZNF362

Column: gkae1298_supplemental_file.pdf-31-ATP1B3
Genes (42): ADAMTSL4, ANAPC16, ANKRD10, ARGLU1, AS3MT, ATP6V0E1, BCL11A, CDC14B, CDV3, CST7, CXCL2, DIAPH1, DYM, EIF5, ENTPD1, FCMR, GABPB1, GIMAP4, GNL1, GPBP1L1, GPC4, HNRNPF, IMPA2, IP6K2, KLHDC1, LRRC58, LSR, NEO1, NHP2, POU6F1, PPIA, PTK2B, QSOX2, RABGAP1L, RNF125, RPGR, S100PBP, TC2N, TIPE1, TTLL11, VRK3, WASL

Column: gkae1298_supplemental_file.pdf-32-ANXA11
Genes (43): ADA2, AIF1, ARPC5L, AUP1, CD14, CUTC, DAB2IP, DCP2, DENND2D, DNAJC1, GALNT1, GGNBP2, HACD2, IQCN, JUP, LAMA5, LSM14A, MTHFD1L, MTHFR, MTMR1, MYOF, NDFIP1, NUCB2, PEA15, POLR3C, PON2, PRDX1, PRR12, PTGDR, RNF4, RNPC3, RRP15, SAP130, SH3PXD2A, SMARCA5, STIM1, TCOF1, TLN2, TRRAP, TSC22D1, VSIG4, ZFP41, ZNF280D

Column: gkae1298_supplemental_file.pdf-33-IFI6
Genes (43): ABHD15, AGTPBP1, ANKRD13D, AZIN2, B4GALT1, BTN3A1, C16orf54, CCDC80, CDC42BPB, CDKN2AIP, CEBPA, CHI3L2, EIF2B3, EIF4E2, FBXO21, FGD2, FUCA1, GIMAP8, GPD2, HMGB2, INO80B, LIPA, MERTK, NARF, NECAP1, OXSR1, PHF12, PIKFYVE, PLXNA2, RCN1, RPP30, RRAS, SASH3, SLC11A1, SRSF4, STAMBPL1, STN1, TDRP, TTC7A, WDR33, XAB2, XAF1, ZNF160

Column: gkae1298_supplemental_file.pdf-34-PREX2
Genes (43): AKR1A1, ATF6, ATXN10, BMP6, CAPN2, CCDC12, CDC5L, CFAP69, CHD1, CPSF7, CYP1B1, DLC1, DNM3, DOCK9, DSE, FARP1, FHIP2B, FNTB, FUS, GSR, HERPUD2, HSF4, HSPA6, IFITM10, IQGAP2, ITPKB, KDELR3, LMAN1, MAML1, MOK, MSI2, PLA2G4C, PPA2, PPCDC, PUM1, RNF144B, SCRIB, SETD1A, SLAMF7, SNRNP48, SRRT, UHRF2, ZER1

Column: gkae1298_supplemental_file.pdf-35-ENO1
Genes (43): ABLIM3, ACO2, ADK, AHDC1, AK1, ALOX5, AOAH, ARF4, ATAT1, CAPS, CCNH, CTTNBP2, DAD1, DDX17, DDX5, DOCK8, DPAGT1, EDRF1, EPHB4, ETAA1, GID4, GPR88, IAH1, ITGAL, LPCAT4, MCC, MFSD1, MGRN1, MICAL1, NDST2, NOP53, PIDD1, PIM1, PPFIBP2, RABGGTA, SHOX, SYVN1, TAF1C, TGFBR1, TRMT44, ULK3, WASF3, ZBTB33

Column: gkae1298_supplemental_file.pdf-36-POLI
Genes (43): ACSS1, ADAMTS13, ANKRD12, ATG4B, BCL3, CAVIN1, CCL4, CD53, CLASP2, CMTM3, DGKE, DIP2A, DUSP23, DYNC1LI2, ECSIT, EFHD1, EXTL2, FGFR1OP2, FOSB, GAB3, GORASP2, GRB2, IL13RA1, LPP, MAPRE3, MYO1F, NCKAP1L, NSMF, PAK4, PCGF3, PIP4K2B, PLXDC1, PPP2R5D, PSMC5, RAB1B, RECQL, RNF135, SEC14L1, SLTM, STK38L, TRAPPC9, UBB, WDR45B

Column: gkae1298_supplemental_file.pdf-37-TMEM132C
Genes (43): ACSL4, ADCY4, ADNP2, ADO, AOX1, BBS1, CDC27, CETN2, CITED4, CYB5A, CYRIA, EFHC1, ELF4, EP300, FAN1, HPS1, IL6R, JUND, KCNE4, LRSAM1, MAP3K1, MYEF2, PDIA4, PER3, PLCB4, PLSCR3, PMPCA, PPP1R3E, RAB29, RFC3, RFX3, SCRN1, SEC24A, SLC7A10, SPCS1, SPON2, STARD5, SYAP1, TSHZ2, UCKL1, UNC45A, UTP6, ZBTB11

Column: gkae1298_supplemental_file.pdf-39-IFITM3
Genes (43): ADAMTS2, AKAP12, ARHGEF12, ATP6V1F, CCDC88A, CLEC4G, CLK2, CREBRF, CSF2RB, CTNNA1, DENND11, DNAJC5, DNMT1, DYNC1H1, FAM174A, FAM20B, GP1BB, HSDL2, HSPA12B, ITPR2, KCTD20, KRR1, LMBR1L, MAP7D1, MT-ND3, MYSM1, PHF1, PPP1CC, PURB, RBBP9, RUSC2, S100B, SENP7, SESN1, SLC20A1, SLFN11, SND1, TBCK, TGFB1, TMEM150B, TMEM184B, ZFC3H1, ZNF322

Column: gkae1298_supplemental_file.pdf-40-MAPK13
Genes (43): ABHD16A, AKIRIN2, ARF6, ARIH2, ATF7IP, ATG4D, CCDC69, CENPB, CFB, CMTM7, CREG1, CUL4B, EXOC8, GPAT4, GTF2IRD1, HELQ, HIP1, IFT122, JAM2, KIAA0930, MAP3K20, MOCS2, MTSS1, MXRA7, NBEAL1, NEK7, OARD1, RASAL2, RASSF3, REC8, RIPOR3, SLC22A23, SLCO3A1, SMDT1, SPATA6, SRGAP3, STK10, THSD7A, TIMM10, TWIST2, UQCRC2, ZCCHC2, ZNF460

Column: gkae1298_supplemental_file.pdf-41-PLXNB1
Genes (43): AREL1, ATP5MG, BMI1, CLU, CUL1, DHX16, DMPK, EMSY, FAM111A, FBXL20, FSTL3, FUT8, GIPR, GOLGA1, HAGH, IL17RA, ISOC2, ITPRIPL2, KEAP1, LMO2, LTB, MPDZ, NDUFB6, NR5A2, PHLDA1, POGLUT1, PRDM15, PRMT2IP, RBM23, RNASE4, RNF126, SLC5A3, SMCHD1, SUFU, TAMALIN, TCN2, TMEM179B, TMTC2, USP16, VCP, VIRMA, WNT4, ZZEF1

Column: gkae1298_supplemental_file.pdf-43-KANSL3
Genes (43): AKAP13, ARHGAP15, ATP8B1, BST2, CDC42EP4, COX15, DNM1, DSC2, DYRK1B, EPSTI1, FAM107B, FBXO46, HIVEP2, JAG2, KLHL21, LRATD2, METTL14, MITD1, MROH1, NUP188, OSR1, PDIA3, PFKP, PGF, PLCB1, PLXNA3, PRMT3, RETSAT, RHBDF1, RIPK3, SHARPIN, SLC43A2, STX2, TASL, TBC1D1, TES, TINF2, TMEM18, TMEM234, UQCRQ, VASP, WDR26, ZDHHC3

Column: gkae1298_supplemental_file.pdf-44-RAVER1
Genes (43): ARL6IP1, ARPC5, ARSA, BTN3A2, CIRBP, CNOT6, CYFIP2, DESI2, DIS3L2, DNAAF9, FLOT1, GABBR1, GEMIN7, IMMT, LRRC14, MBOAT1, MPPE1, NIT2, NOP2, NPEPL1, NPM3, OAS2, OLFML2B, PIGL, PLIN5, PLOD2, PRDM1, PSTPIP1, RALA, RAPGEF4, RFTN2, RXRB, SAP30BP, SCARB2, SETD4, SMIM7, SOCS3, SUN2, TINAGL1, TRAPPC1, UQCRB, ZCRB1, ZNF326

Column: gkae1298_supplemental_file.pdf-45-SMC5
Genes (43): ABI3BP, AP1G2, APPL2, ARHGAP21, BLTP2, C9orf78, CD27, CPNE3, CTHRC1, CWC15, DAPK3, E2F4, EFHD2, FBXL4, GUCD1, HNRNPH3, IGFBP3, KRABD2, LGMN, LY6G5B, MED25, MOGS, MSL2, MTA2, MTIF2, NOTCH2, NUDT21, NUP85, PCNX1, PMVK, PRKDC, RELCH, RNF103, SF3B5, SHPK, SLC25A28, SLC6A6, SYNJ1, TBC1D9, TP53I13, UBAP2L, YPEL5, YTHDF3

Column: gkae1298_supplemental_file.pdf-46-NUP153
Genes (43): ALDH1A3, ARID4B, ATP2A2, BEX4, BICDL1, CACHD1, CAPZA2, CEBPD, CNTNAP1, CPEB2, CRISPLD1, DCAF12, EVI5, FAM241A, FAP, GNL3L, HES4, LCK, LOXL2, LTA4H, LYZ, NDN, NDUFS3, NME1, NUDT14, OLFML3, ORAI2, PIK3AP1, PIK3R3, PLCG1, POMT1, PRPF6, RGS5, RUNX1T1, SDHAF4, SF1, SLC12A6, SMG5, TRAPPC12, TTC39C, ZNF32, ZNF44, ZSCAN30

Column: gkae1298_supplemental_file.pdf-47-VASN
Genes (43): ABCA5, ARHGEF3, BOD1, CCM2L, CEP164, DNAJC15, ECM2, EFTUD2, EHD4, GASK1B, GLT8D2, HMGN3, HRAS, ID4, IL18R1, ISYNA1, JPT2, LAIR1, MAP2K2, NADK, NEDD4L, NUDT1, NUDT9, NUP58, PRKD1, PWWP2A, RPN2, SDR39U1, SF3B3, SH3BGRL, SLC16A3, TAB1, TPM2, TRAF3IP3, TRAM1, TRIM52, TUSC1, TXLNA, VARS1, VPS26B, ZBP1, ZFYVE28, ZNF263

Column: gkae1298_supplemental_file.pdf-48-CASP2
Genes (43): ACSL5, AGAP2, ARID3B, CSNK1D, DLG2, DUSP4, FCGR3A, FEM1A, FKBP11, FKBP5, GBP3, HEYL, HIF1A, IDH3A, MAP3K10, MED15, MED6, MRTO4, NDE1, NPR3, NUP43, PCBP1, PGRMC2, PLXNA4, PTEN, RAB20, RAB8B, RCSD1, RNF114, SEMA3G, SLC33A1, SLC52A2, SMG6, SNRNP200, SNX20, STAU1, TAOK3, TARS3, TRIM44, VOPP1, ZBTB7B, ZNF17, ZNF507

Column: gkae1298_supplemental_file.pdf-49-NAAA
Genes (43): ACP2, ACTN4, ADH1B, ALAS1, ANKZF1, ATP8B4, BCKDHB, BRF1, CCDC85B, CCNT1, COXFA4L2, CRELD2, DUT, EHMT2, FMO3, H1-0, HNRNPDL, IFNAR1, IL11RA, IL2RG, IMMP2L, MIF, MINK1, NHERF1, NUP133, PABIR2, PHACTR4, PHKA2, PLCXD1, PQBP1, PRKACA, PSMB1, PSMB9, PTGES, RBM41, RNF149, ROBO4, ROCK1, RTCA, SEMA4B, SETD5, USP9X, ZNHIT1

Column: gkae1298_supplemental_file.pdf-51-TIMM44
Genes (43): AFF1, AHCY, AHNAK, ANTXR1, ARFRP1, ASH1L, BCR, C11orf71, CCL5, CERT1, CHD4, CKAP5, CRAMP1, DBI, EID1, ELOF1, FMNL3, FNBP4, FRY, GALC, GFM2, HID1, KIRREL1, KLF13, LARP1, MBD2, MYLIP, NREP, OAS1, PHF11, PICALM, PPP1R1A, REL, SATB1, SDC3, SDHB, SEC24C, SEPTIN8, TBC1D2B, TTLL4, UBQLN4, YPEL3, ZNF521

Column: gkae1298_supplemental_file.pdf-52-PHETA2
Genes (43): ABI3, AKNA, ALPK3, APPBP2, ARHGAP6, BCL6, CBLB, CCDC149, CYBC1, DDX19A, DNAJB2, DZIP3, EMC3, EXOSC3, GZMK, IFT27, IRF2, JADE2, LILRB2, MAD1L1, MCTS1, MTG2, NABP2, NRSN2, OPA3, PCDH17, PDSS2, PTS, RABGGTB, RCBTB2, RNF31, SDC1, SH3BP5, SPNS2, TIAL1, TSPAN15, TTYH2, TYW5, UNC119, WDR19, XYLT1, ZNF493, ZNF516

Column: gkae1298_supplemental_file.pdf-53-TFRC
Genes (43): ABLIM1, ACKR3, ADAR, ADCY3, ALG13, ARHGEF11, BUD31, CASK, CCR1, CHPF, EBF3, EMC2, FHDC1, GAA, GHITM, IRS2, MACF1, MAP3K12, OSBP, PHLDA3, PILRB, PIP4K2A, POLG2, POR, RAB11B, RAB5B, S100A10, SELENOP, SLC4A2, SMURF2, SNRNP70, SOCS6, SUMO2, TFG, THOP1, TMEM181, TRADD, UBALD2, UBE2E2, USP24, VMO1, VPS26A, ZNF117

Column: gkae1298_supplemental_file.pdf-54-MLEC
Genes (43): AGAP3, APCDD1, BCL2, C1S, CHD2, CLINT1, DLX5, DNASE1L3, EEF2K, FAM114A1, FAM89A, GLYCTK, H6PD, IPO8, LARP4, MAP4K4, MCAM, MED23, MRRF, NCOA4, NDUFB8, PGRMC1, PIEZO1, POMGNT1, PPP1R14A, PTN, PTPN13, RBM6, RBMX, SCO2, SERPINB9, SGSH, ST8SIA4, SUGP2, TAF10, TBC1D10B, TRAF3IP2, UAP1, WDR36, YIF1B, ZMYM3, ZNF800, ZNFX1

Column: gkae1298_supplemental_file.pdf-55-EXOSC10
Genes (43): ANO10, AP1B1, ATP11B, CAPRIN2, CBX7, CCSER2, CERK, COX10, CYTH4, DENND4A, DICER1, ETFDH, GALNT11, GMDS, GPANK1, IFI16, IL7R, IPO5, LEPROTL1, LRP1, LRP3, MFSD11, MT-ND2, NCOR2, PEX13, PEX26, PRPF38A, RFTN1, RHOJ, SBNO2, SCO1, SELENOW, SERBP1, SIGMAR1, SLC25A12, TBC1D20, THOC7, TMEM161B, TMOD2, TUSC3, ZBTB5, ZDHHC9, ZNF841

Column: gkae1298_supplemental_file.pdf-56-TTC13
Genes (42): AAAS, ACBD3, ATP6AP1, BACC1, CABIN1, CCDC88C, CD40, CFI, DECR1, DGCR8, DLGAP4, GATAD2B, GBA2, HNRNPC, IFT43, ILKAP, INSIG1, ISG15, KCNMB3, KIT, LRPAP1, MAP1S, MCRIP1, MEF2B, NCOA2, NR1H3, PARD3, PLEKHO1, PLXDC2, PPP5C, PTBP3, RIOK1, RNF150, SAFB2, SEC24B, TAF11, TPST1, VPS35L, WDR77, ZNF189, ZNF514, ZRANB2

Column: gkae1298_supplemental_file.pdf-57-CHD7
Genes (43): ABCA10, ACAD9, ADCY7, ARMC6, BCS1L, BMP5, CDC123, CDC42SE1, CHP1, CNOT9, DCAKD, DYRK1A, EAPP, FBH1, FCER1G, GLIPR1, HNMT, IMP4, ITGA1, KMT2E, MAP1LC3A, MIDN, MTREX, MYADM, NCF4, NOL4L, NUP107, POLR2K, PRR5, RABAC1, RSAD1, RYBP, SCAND1, SLFN5, SPARCL1, TAB2, TAF2, TMED9, TPGS2, UBA6, WDR46, WRNIP1, ZNF592

Column: gkae1298_supplemental_file.pdf-58-NID2
Genes (43): ASB6, BRD1, BSDC1, BTBD1, BTD, C19orf25, C9orf72, CCDC137, CCDC32, CD4, CDC42EP1, CHKB, EHBP1L1, EHD1, FEM1B, GALNS, GLRX, GTF3A, ILRUN, KANSL2, KLHL22, KNOP1, LMO4, MBD6, MED10, MESD, MSRB3, PDHB, PDIA5, PIN1, RRS1, SAT2, SEC31A, SELENOT, SH3D19, SLC23A2, SLC26A2, STAM2, TIMM13, TOMM6, TOMM7, TSTD2, VPS4B

Column: gkae1298_supplemental_file.pdf-59-MVP
Genes (43): ABCA6, ACLY, ARMC8, ATF4, CEBPB, CITED2, CLPB, CXXC1, CYSTM1, DOCK1, EIF2B5, ETFA, EVI2B, FAM13C, FAT4, GPS1, HABP4, HNRNPD, ITGAX, KCTD12, LMNB2, MOB3A, NKTR, NRBP2, PDLIM2, PLXND1, PPP3CB, PTX3, RABGEF1, RBM28, SCLT1, SLC25A27, TBC1D22A, TERF2, TMCO1, TUBGCP2, TUBGCP3, VENTX, WDR11, WDR70, WFS1, ZDHHC21, ZNF133

Column: gkae1298_supplemental_file.pdf-60-MID1
Genes (43): ADAP2, APH1A, APPL1, ATOSA, BTN3A3, CC2D1A, CLCN6, CMPK1, CSTF3, DDB1, DDX46, ENTPD4, EPG5, FBRSL1, FH, FLI1, GATAD1, GLIPR2, HCFC1R1, IL2RA, ITGA7, KCTD13, KLF10, KPNB1, KRABD4, MFN1, OGA, PABPC4, PCNX2, PFN1, PIP4P1, PPP1R12A, PRRX1, PTPN7, S100A16, SAMHD1, SART3, SUCLG1, TMEM242, WDR75, ZFYVE27, ZNF141, ZNF24

Column: gkae1298_supplemental_file.pdf-61-TRAPPC8
Genes (43): ABCD4, ARPC2, BAG5, BAZ2A, C7orf25, CAMK1, CTDSP1, DIAPH2, DNAJC13, DUSP3, EBF1, EPS15, FBRS, HDAC10, HK2, HPS3, LBH, MAFK, MAP1A, MSTO1, MTUS1, MX2, NFKB2, NME3, OGFR, PSMC6, RABL3, RCC1L, RCC2, RNF170, SH3YL1, SIK3, SLC11A2, SLC18B1, SLC35E1, SMYD5, SPAG7, SRRM2, TMEM14C, TNFSF13B, TNKS2, USP22, ZNF644

Column: gkae1298_supplemental_file.pdf-62-CAPZB
Genes (43): ACADVL, ACTG1, ANAPC11, APOL4, ATP6V1A, BLVRA, BMPR2, CD99, CEP192, CHD8, COX17, DOCK10, DR1, EFR3A, ELN, ETS1, GSTP1, HDGFL2, HSD17B4, KIF1B, KLF9, LAMP1, LEPROT, LZTR1, NIN, NUMB, PLD1, RAF1, RGL2, RHOT1, RNF19A, RNF7, RTN4, SAMD4B, SLC25A36, SLCO2B1, SMARCC2, TP53I3, TRIB2, USP47, USP7, VPS28, ZNF236

Column: gkae1298_supplemental_file.pdf-63-MAOA
Genes (43): ACADM, ANKRD28, ANKS1A, AP5Z1, ARHGAP35, ASS1, CAPN7, CCS, CEP85L, CFL1, DNAJB12, ELAC2, EPS8, FASTK, FGD1, HGSNAT, INPP5A, IRAK3, ITPRID2, LY96, MAP2K7, MAPK10, MAPK3, MAPK7, MOB2, NDRG1, NFKBIA, NLK, PISD, PPP1CB, PSMB10, PSMC2, RFLNB, SEC11A, SMAD4, SNRPN, SPTAN1, TECR, TFCP2, TMEM106A, TMEM129, TOM1L2, ZSWIM8

Column: gkae1298_supplemental_file.pdf-64-MRFAP1L1
Genes (43): ABCA8, ABCA9, ADGRA2, ANXA6, ARID1A, C2, CARF, CCNY, CWF19L1, DENND5A, ECHDC1, ELL, ESYT1, GNPTG, GPR137B, GRAMD1A, GRINA, HNRNPU, IER3, IL10RA, KCTD10, KLC1, LAS1L, MT-ATP6, N4BP2L2, NES, NOTCH3, PAFAH1B1, PAPPA, PCCA, PDZRN3, PFAS, RFX1, RRBP1, SETDB1, SH3BP2, SMARCA1, SPOCK2, STAT2, TMEM39A, TNS3, TRAF1, UBE2K

Column: gkae1298_supplemental_file.pdf-65-WDR59
Genes (43): ANKFY1, AP1M1, ARRDC3, ATOH8, BRD4, CALR, CLPTM1, COX16, COXFA4, CR1, CRTC3, DAZAP1, DOCK5, DTX3L, ELAVL1, ELL2, EMP1, EPC1, FKBP9, GOLGA3, ITCH, KANK2, LOX, MAT2B, MT2A, N4BP1, NEDD9, NEK6, NFE2L1, NUCLEOLIN, OSBPL3, PDHA1, PPM1H, PRPF3, RAB18, RTN3, SH3RF1, SNX21, THOC2, TLK1, TRAF5, TRIOBP, ZEB1

Column: gkae1298_supplemental_file.pdf-66-PARP14
Genes (42): ACAA2, API5, ARHGAP29, ATAD3B, BNC2, CCM2, CDKN1B, CIB1, CLEC16A, DNASE1, DOK3, DRAM2, DTNB, EGFL8, EIF3G, ELOVL1, FAM120C, FAM133B, FAM219B, GANAB, HMG20B, INTS7, KANSL1, LARP4B, LIME1, LUC7L, MBNL2, PLOD1, PNRC2, PTGFR, RBM14, RBM15, RIF1, SIK2, SPG21, STK17B, TAPT1, TWSG1, USP34, VPS36, WASHC4, ZCCHC3

Column: gkae1298_supplemental_file.pdf-67-NFE2L2
Genes (43): ABRACL, ANP32A, APOL3, ARHGAP1, CALML4, CCN1, CDC14A, CHMP4A, COMMD4, CPSF6, CRTAP, CZIB, DCTN1, DCTN6, DIDO1, GABPB2, IFI44, IL1R1, ILF2, INPP4A, INTS1, MUS81, PAN3, PFKFB3, PHRF1, PLRG1, PSMC3, PXN, RASSF5, RUFY3, SEL1L, SHB, SLC25A1, SLC2A10, SNX27, ST3GAL1, STT3B, TMEM259, TRMT112, TSPAN18, TTN, UGGT2, USP33

Column: gkae1298_supplemental_file.pdf-68-ITGA9
Genes (43): AKR1B1, ALMS1, ARHGAP10, ARRB1, ARRDC4, BTBD2, CAVIN3, CCDC174, CNN2, COL11A1, EGLN2, ETV6, FAM20A, HSF1, IFI44L, IRAK4, KAT2B, LAMP2, LAMTOR1, LINS1, LOXL1, NCKAP1, NGFR, NLGN2, NUDT3, OSBPL5, PARM1, PKD1, PPP6R2, PSMF1, PTGES2, PYGO2, RALGAPB, RNFT1, SMG1, TIMM10B, TM9SF3, TRA2B, TRMT1L, VPS13B, WBP1, WDTC1, YME1L1

Column: gkae1298_supplemental_file.pdf-69-ADGRE5
Genes (43): AFAP1L2, ANAPC5, ANKRD40, BIRC6, CD84, CNTLN, COX14, COX6C, CRIM1, FAM78A, FAM91A1, FOSL2, GNB2, GPS2, HDDC2, JAML, MAN2A2, MDGA1, MIGA1, MORF4L1, MRNIP, NSFL1C, OGFOD3, PNISR, PRDX6, PRKAA1, PTPA, PTPRM, RCAN1, SAFB, SLC1A5, SNRPA, SNX10, SSH2, STK39, TAOK1, TAX1BP1, TGOLN2, TMEM248, UBXN6, ULK1, YKT6, YWHAZ

Column: gkae1298_supplemental_file.pdf-70-CCDC97
Genes (43): ADD1, AKAP1, AMDHD2, AMFR, AP4B1, CBFA2T2, CDK5RAP1, CHLSN, CRK, DBNL, DCAF5, DENND3, EPRS1, FBXL3, GFRA1, GMPR2, INO80E, LMCD1, MTFR1L, MYO18A, NAGK, NET1, NEU1, PATJ, PEAK1, RAI14, RETREG3, SETX, SH2B3, SREBF2, SRSF11, SRSF5, STIMATE, SUMF2, SUPT16H, SUPT5H, SYNGAP1, TAPBPL, THBS1, TPR, UBR2, YBX1, ZGPAT

Column: gkae1298_supplemental_file.pdf-71-ENTR1
Genes (43): AP3B1, ARF5, C8orf33, CLASP1, CTSL, DOCK6, FAM53B, FBXW4, FMR1, GGA2, HECTD3, IK, JAK2, LAMA4, LEMD2, MED14, MYL6, NDUFC2, OSGEP, PDE4D, PEBP1, PMP22, QRICH1, RAB11FIP5, RARA, RHOA, RHOB, RNH1, SAV1, SELENOK, SERPING1, SLCO2A1, SRSF1, STING1, SUPT6H, TRIM26, TRMT2A, UBE2I, UBXN4, USE1, USP3, VKORC1, ZCCHC24

Column: gkae1298_supplemental_file.pdf-73-CDC37
Genes (43): ACTB, AKT1, ANGPTL4, APP, ATP6V1E1, BET1L, BHLHE40, BTBD9, CCDC14, CCDC91, CDK9, CDKN1A, CHMP2B, DDX1, MIB2, MICOS10, NFKB1, NFXL1, PFDN5, PLD3, PLEC, PPARG, SDF2L1, SH3GL1, SLC12A7, SLC39A7, SP1, SRSF9, STX6, TAF15, TAP2, TBC1D16, TCERG1, TMEM208, TMEM63A, TMF1, TNFAIP2, UBE3B, UMAD1, UTRN, WLS, ZNF436, ZNF444

Column: gkae1298_supplemental_file.pdf-74-UBE2Z
Genes (43): ACAP3, AP2A2, ARL15, ATP8B2, BMP2K, CBFB, CGGBP1, CLIC4, DOT1L, FAM193B, FARSB, FOS, GLUL, HAUS4, HTRA1, IQSEC1, MAP3K2, MED13, MICALL2, MYO9B, NECTIN2, NUP160, PJA1, PLSCR1, PSD3, PUF60, R3HDM2, RANBP9, RAP2A, S1PR1, SDC2, SMARCD1, SRSF2, TMEM50B, TNFRSF1A, TPCN1, TSPYL2, VHL, WARS1, YJU2, ZEB2, ZNF266, ZNF717

Column: gkae1298_supplemental_file.pdf-75-LTBP2
Genes (43): AGAP1, ARHGAP18, ARRB2, ARRDC2, BAZ1B, CDK6, CORO1B, COX7C, CTSZ, CXCL16, DMTF1, EEF1B2, FOXJ3, GTPBP2, KANK1, LNPEP, LUC7L3, MAPKAP1, PCMTD2, PDLIM7, PNRC1, PRCP, RAB12, RBM26, RHOT2, SEC62, SELENON, SENP6, SH3KBP1, SLF2, SMARCD3, SP3, TMEM127, TRAPPC3, TSPAN4, TUBB, TXNRD2, UBE3A, VMP1, VPS45, WIPF1, WIPI2, ZKSCAN1

Column: gkae1298_supplemental_file.pdf-76-ENG
Genes (42): ABCC5, ACTR2, ADAMTS9, AGPS, ANO8, APOL6, ARHGAP26, C14orf119, C1QB, CCDC71L, CHCHD6, CRIP2, CTNNAL1, CTNND1, DHX35, DRAP1, ECHDC2, ELP5, GAS1, LDB1, LSM6, MAZ, MEF2D, MSN, MYD88, NFKBIZ, PRDX4, RAD23B, RILPL1, RUFY1, RUNX3, SENP5, SLC25A39, SPIDR, SPTLC1, SRRM1, STK3, TM9SF2, TMEM50A, TNFRSF14, TNS2, VAPB

Column: gkae1298_supplemental_file.pdf-77-ITPKC
Genes (43): ACTN1, AKAP9, ARFGAP1, ATN1, CHID1, CHL1, CKAP4, CNPY3, CORO1C, CSNK1G2, DNAJB4, EDEM1, GIGYF1, GNA13, HAPSTR1, LARS1, LTBR, MAPK1, MIDEAS, MLF2, NDUFA1, NENF, NIBAN2, PDCD6IP, PDXK, PKN2, PLEKHH3, PRMT2, PRPF31, RAB34, SMTN, SPPL2A, SQSTM1, TECPR1, TIA1, TIMP1, TRIM5, UBE2V1, UQCRC1, WBP1L, WDFY1, WDR27, ZNF512

Column: gkae1298_supplemental_file.pdf-78-FHL2
Genes (43): ABCA7, ALPL, ANKRD11, ANXA5, ARL6IP5, AURKAIP1, BBLN, BRMS1, CD47, CNOT3, COL6A1, DNM1L, DPH2, ECPAS, EHMT1, FMNL1, GET1, GPR173, GRHPR, IFITM2, IFNGR1, IRF2BPL, KCMF1, LAPTM5, LCP1, LGALS1, LGALS8, LMNA, MDM4, PPDPF, PPP6R3, PRDM2, PRKD3, RABL6, RAC1, RAPGEF6, SDCBP, SMARCA4, SSR3, STX12, TRAF4, TTC12, VEGFA

Column: gkae1298_supplemental_file.pdf-79-SERF2
Genes (43): AACS, CYBRD1, CYFIP1, DARS1, DENND1A, DVL3, EPN1, GAS7, GNAQ, GOLGB1, HSPA8, INPPL1, ITGB5, LASP1, LRP11, MGST3, MTMR10, MYC, NDUFAF8, NUCB1, PDPR, PHLDB2, PIP5K1C, PKM, PPHLN1, PPP1R9B, QTMAN, RASSF4, S100A6, SAR1B, SELENOF, SNU13, SOX4, STARD13, TJP1, TMEM219, TMUB2, TPP1, TRIM2, TRIM38, WNK1, YWHAG, ZRANB1

Column: gkae1298_supplemental_file.pdf-80-RBMS3
Genes (43): A2M, AGFG1, CCNI, CDK14, CLCN3, DENND2B, DGKZ, DNAJC11, EVC, FMNL2, GABARAP, H3-3A, INTS11, ITM2B, JAG1, KIF7, KLF4, METRNL, MT-CO3, MT-ND1, MT-ND6, MXD4, NBEAL2, NPC2, NUCKS1, PHF20L1, PRPF39, PSAP, PTTG1IP, RAC2, RAP2B, RELT, RPUSD4, SCAMP4, SEC63, SPATS2L, STX4, TBL1XR1, TRIM22, TRIP11, UBA52, URI1, USP53

Column: gkae1298_supplemental_file.pdf-81-PPWD1
Genes (7): ATP5ME, DCN, GLDN, PLA2G15, RIN3, SLC30A1, TMEM68
